Gene lists read by software from the paper's tables and supplementary files (Rummagene). Names were converted to human gene symbols, whatever the organism studied; row order is not kept.

Genes (29): TDRD3, ADAM12, ZNF521, ARHGEF28, EDIL3, PTPRD, BOC, NXPH1, UNC13C, TMEM156, CCNI, MTARC1, AJAP1, LIFR, PTPN5, DENND6A, MCTP1, ARHGAP26, PLB1, NALF1, HES1, CSMD1, MCTP2, MRPS23, EIF2B3, NYNRIN, UBE2E1, NRXN3, ATP10A
Column: ijms-15-12407.nxml--Gene_Symbol
Caption: have higher BSS than the variants which are chosen only one pre-defined dataset [11]. **Table 2**  SNPs associated with physical activity with bootstrap selection stability (BSS) ≥95% in top 1000, top 2000, top 3000, and top 4000 SNPs through a multi-stage approachCCND2, C12ORF5CCNIFGD5, C3ORF20ARHGAP26ATP10ARNU6-1, RNU6-2PTPRDTDRD3HES1TMEM156UNC13CVWF, TMEM16BMRPS23UBE2E1ADAM12GPR149, MMEDLGAP1, FLJ35776MBD2, DCC, SNORA30, SNORA37ZNF521MCTP1FAM155AFAR2, RN5S1, CCDC91AJAP1ZFP37, SLC46A2NRXN3LOC100132540, LOC339047, XYLT1EIF2B3BOCRN5S1C13ORF16RGNEFC7ORF10, INHBAFAM116AFLJ43860LIFRCSMD1MOSC1MCTP2PTPN5EDIL3KIAA1305CFL1, OVOL1, SNX32C15ORF53PLB1DBH, FAM163BNXPH1RPS17P2EYA4, TCF21MIR146A, ATP10BVIT, STRNZNF579, FIZ1EGLN3, C14ORF147GCK, YKT6

Paper: PMC4139850
